Paper: PMC12795813
Source: Rummagene, which extracts columns of genes from supplementary tables. Genes are given as human symbols even where the study used another organism, and not in the table's order.

Column: 41467_2025_67924_MOESM1_ESM.pdf-11-Marker
Genes (19): B3GAT1, CCR1, CCR2, CCR4, CCR5, CD14, CD19, CD27, CD28, CD4, CD8A, CX3CR1, CXCR6, ITGA6, KLRG1, NCAM1, PTPRC, S1PR1, SELL

Column: 41467_2025_67924_MOESM3_ESM.xlsx-Nanostring_raw_data-Supplementary_Data_1_Nanostring_raw_data; 41467_2025_67924_MOESM6_ESM.xlsx-Figure_6_7-Supplementary_Table_5_Nanostring_raw_data
Genes (323): ACTB, ADAM8, ADGRG1, ADORA2A, AHR, AKT1, ALDOA, APAF1, ASB2, ATM, B2M, BACH2, BAD, BAK1, BATF, BAX, BBC3, BCL10, BCL2L1, BCL2L11, BCL6, BHLHE40, BIK, BIRC5, BRD4, BTLA, CAMK4, CASP1, CASP10, CBLB, CCL3, CCL4, CCL5, CCNB1, CCND2, CCR1, CCR2, CCR4, CCR5, CCR6, CCR7, CCR9, CD160, CD2, CD226, CD244, CD247, CD27, CD28, CD300A, CD38, CD3D, CD3E, CD4, CD40, CD40LG, CD44, CD5, CD6, CD69, CD7, CD70, CD80, CD86, CD8A, CD8B, CD96, CDC20, CDC42, CDCA7, CDK1, CDK6, CDKN1A, CDKN1B, CDKN2A, CDKN2C, CSF2, CST7, CTLA4, CTSW, CX3CR1, CXCL2, CXCL8, CXCL9, CXCR1, CXCR3, CXCR4, CXCR5, CXCR6, CYLD, DNMT1, DNMT3A, DNMT3B, DUSP1, DUSP2, DUSP4, E2F1, EGR2, EHMT2, ENO1, ENTPD1, EOMES, EZH2, FADD, FAS, FASLG, FGFR1, FLNA, FLT3LG, FOS, FOSB, FOSL1, FOXO1, FOXP1, FOXP2, FOXP3, FYN, G0S2, GAPDH, GATA3, GFI1, GNLY, GRAP2, GRB2, GZMA, GZMB, GZMH, GZMK, GZMM, HAVCR2, HDAC2, HK2, HLA-DRA, HPRT1, ICOS, ID2, IDO1, IFIT2, IFIT3, IFNAR1, IFNG, IFNGR1, IFNGR2, IFNL1, IFNLR1, IKZF2, IKZF3, IL10, IL10RA, IL12RB1, IL12RB2, IL13, IL13RA1, IL15, IL17A, IL17F, IL17RA, IL18R1, IL18RAP, IL1A, IL1B, IL2, IL21, IL21R, IL22, IL23A, IL23R, IL27RA, IL2RA, IL2RB, IL3, IL32, IL33R, IL4, IL4R, IL5, IL6, IL7, IL7R, IL9, IL9R, IRF4, ITCH, ITGA3, ITGA4, ITGA6, ITGAD, ITGAE, ITGAL, ITGAM, ITGB1, ITGB2, ITK, JAK1, JAK2, JAK3, JUN, JUNB, KLF2, KLRB1, KLRC1, KLRD1, KLRG1, KLRK1, KMT2A, KMT2E, LAG3, LAT, LCK, LDHA, LDHB, LEF1, LGALS1, LYN, MAF, MAP3K14, MAP3K8, MCL1, MCM4, MKI67, MTOR, MYB, MYC, NCOR2, NFAT5, NFATC2, NFATC4, NFKB1, NKG7, NOS2, NR3C2, NT5E, NUSAP1, PDCD1, PDE3B, PDK1, PFKP, PGAM1, PIK3CA, PKM, PLAT, PLCG1, PLK1, PPP2R5C, PRC1, PRDM1, PRF1, PRKAA1, PRKCA, PRKCH, PRKCQ, PROK2, PTEN, PTGDR2, PTGER2, PTPN6, PTPRC, PVR, PVRIG, RAC1, RACGAP1, REL, RELA, RELB, RORA, RORC, RPLP0, RPS6KA5, RRM2, RUNX1, RUNX3, S1PR1, SAMD3, SAP30, SCML1, SELL, SH2D1A, SOCS1, SOCS3, SOCS5, SOS1, SPON2, STAT1, STAT2, STAT3, STAT4, STAT5A, STAT5B, STAT6, STK11, SYK, SYTL3, TBX21, TCF7, TGFB1, TIGIT, TNF, TNFRSF11A, TNFRSF18, TNFRSF1A, TNFRSF25, TNFRSF4, TNFRSF9, TNFSF10, TNFSF4, TNFSF8, TOX, TPI1, TRADD, TRAT1, TRPS1, UHRF1, XAF1, XCL1, XIAP, ZAP70, ZBP1, ZBTB16, ZEB1, ZEB2, ZHX2, ZNF395, ZNF683
